Paper: PMC5339409
Source: Rummagene, which extracts columns of genes from supplementary tables. Genes are given as human symbols even where the study used another organism, and not in the table's order.

Column: main.nxml--Family
Caption: pathological conditions or alterations in brain development both in humans and in mouse models (**Table 3**)  Neurodevelopmental disorders associated with mutations or loss of function in KAT or KDAC complexesDiseaseHAT1p300CBPPCAFGCN5CRP2 BPELP3ELP1TIP60MORFMOZBRD1TrrapBRPF1CLOCKHDAC1HDAC2HDAC3HDAC8HDAC4HDAC5HDAC7HDAC9HDAC6HDAC10SIRT1SIRT6
Genes (14): CLOCK, ELP3, GLYATL1, GTF3C1, KAT2A, KAT2B, KAT6A, KAT6B, KAT7, KAT8, NAA60, NCOA1, NCOA2, NCOA3

Column: main.nxml--Class
Genes (13): HDAC10, HDAC2, HDAC3, HDAC5, HDAC7, HDAC8, HDAC9, SIRT2, SIRT3, SIRT5, SIRT6, SIRT7, ST6GALNAC4

Column: main.nxml--Name
Genes (10): HDAC1, HDAC11, HDAC4, HDAC6, HDAC7, SIRT1, SIRT3, SIRT5, SIRT6, SIRT7

Column: main.nxml--Gene
Genes (24): BRD1, BRPF1, CLOCK, ELP1, ELP3, EP300, HAT1, HDAC1, HDAC10, HDAC2, HDAC3, HDAC4, HDAC5, HDAC6, HDAC7, HDAC8, HDAC9, KAT2A, KAT2B, KAT5, KAT6A, KAT6B, SIRT1, SIRT6
